Gene lists read by software from the paper's tables and supplementary files (Rummagene). Names were converted to human gene symbols, whatever the organism studied; row order is not kept.

Genes (7): C2, C3, C4A, C5, C6, C7, C9
Column: mmc3.csv--cell_call
Caption: flash frozen tissues, generating a reference resource of high-quality annotated single-cell genomes (Figure 2, **Table S2**)  Table S2DLP+ single-cell sequencing metrics per single-cell library related to Figure 2

Paper: PMC6912164
